Paper: PMC6521530
Gene lists read by software from the paper's tables and supplementary files (Rummagene). Names were converted to human gene symbols, whatever the organism studied; row order is not kept.

Column: 13148_2019_Article_671.nxml--TFs_or_relevant_factors_moleculars
Caption: lncRNAs is increasingly recognized as a hallmark feature in various diseases, especially in cancer [**2**]  LncRNAs axis associated with neuropathic pain–TNFAIP1ZEB1STAT3TLR5p-ERK1/2ERK1/2, p-ERKNOTNF-α, IL-1β/p-ERK, p-p38PDCD4ZEB2HMGB1SGK3
Genes (8): PDCD4, STAT3, TLR5, SGK3, HMGB1, ZEB2, TNFAIP1, ZEB1
